Paper: PMC3671971
Gene lists read by software from the paper's tables and supplementary files (Rummagene). Names were converted to human gene symbols, whatever the organism studied; row order is not kept.

Column: 1750-1172-8-77-S3.xls-Hoja1-Description
Caption: in the DR family revealed significant upregulation (FC > 2; adjpvalue < 0.05) of **3**  Additional file 3: Table S3Q family. Genes upregulated in Asymptomatic versus Control individuals  Click here for file
Genes (991): A4GALT AAK1 ABCB1 ABCC10 ABCG2 ACAD10 ACAP3 ACER1 ACER2 ACHE ACOT11 ACOT8 ACP4 ACP7 ACSL5 ACTR3 ADAMTS7 ADGRL2 ADIPOR1 ADM2 ADSS2 AFG2A AGPS AGRN AIDA AK1 AKAP7 AKNAD1 AKT1 ALDH18A1 ALDH3B2 ALS2CL ALX4 AMN ANKRD54 ANKS1B AP3S1 APBB2 APCS APOA1 APOBEC2 APOE APOLD1 ARAP2 ARB2A ARFGAP3 ARFGEF1 ARHGAP17 ARID5A ARK2C ARL4A ARL5B ARLN ARPC5L ARSF ARVCF ASB13 ASCL5 ASIC4 ASPSCR1 ATAD2B ATOSB ATP1A3 ATP5IF1 ATP7A ATXN7 ATXN8 AXL B3GNT7 BAHD1 BAIAP2L2 BATF BBS1 BBS9 BCL2L1 BCL2L11 BCL2L12 BCL2L15 BET1L BHLHE23 BICRA BIRC6 BNIP2 BORCS5 BRF1 BRWD1 BSG C15orf62 C16orf86 C17orf107 C1orf35 C20orf204 C22orf15 C2CD4C C9orf50 CA1 CA6 CACNA1C CALHM2 CALML5 CALY CAMKK2 CAMSAP2 CARD11 CARHSP1 CARMIL2 CAV2 CCDC107 CCDC117 CCDC149 CCDC61 CCDC71 CCIN CCL15 CCL19 CCM2L CCT3 CD28 CD4 CD80 CD8B CDC34 CDC42EP5 CDC45 CDCP2 CDH22 CDK5R1 CDK7 CDKN2A CEACAM19 CEL CENPP CFAP107 CHAD CHCHD6 CHIA CHN2 CHST5 CHST6 CISD3 CLDN19 CLEC4M CLNS1A CLPP CLPS CMTR1 CNFN CNGB1 CNOT3 CNPPD1 CNST COL10A1 COL11A2 COL27A1 COL28A1 COL5A1 CORO6 COX17 COX6B2 CPLX2 CREB3L1 CREB3L2 CRNN CRTAM CRTC1 CRYZ CSF2RA CSGALNACT1 CSKMT CSNK1G1 CT47A11 CT55 CTRB2 CTXN1 CUL4B CWF19L1 CXCR3 CYFIP2 CYGB CYP2S1 CYP4A11 CYTIP DAB1 DBR1 DBT DCAF12L2 DCAF4L2 DDN DEFB129 DERL1 DHRS4 DHX9 DIABLO DIDO1 DIO2 DIS3L DLK1 DMWD DNAJC1 DNAJC15 DNAJC22 DOCK3 DOCK9 DPCD DPM2 DPYSL4 DRP2 DST DUOXA1 DUSP8 DYNC1H1 DYNC2H1 DYRK1B EDEM3 EDN1 EDNRA EEF1A1 EEIG2 EFNA1 EIF2S1 EIF4B EIF4ENIF1 EIF5AL1 ELF2 ELFN1 EMC1 EMC6 EMILIN1 EMX1 EN2 ENO1 ENTPD1 ENTREP3 EPC1 EPC2 ERICH4 ERP29 ESRRB ETF1 ETV1 EVPL EVX1 EXOC7 EXOSC3 EYS FAAH FAIM FAM186B FAM219A FAM222B FAM53B FAM78B FARP1 FAT3 FBLN1 FBRSL1 FBXL19 FBXO9 FCGR3A FDX2 FGFR1OP2 FIBCD1 FKBP4 FKBP8 FMNL3 FNDC9 FOCAD FOXA2 FOXC1 FOXI3 FOXK2 FOXN1 FOXO6 FSD1 FXYD2 G0S2 G3BP1 GABBR1 GABPB2 GALK2 GALR3 GBGT1 GCSAM GFPT1 GFRA1 GGN GGT1 GGT7 GJA4 GJD3 GJD4 GLI2 GLP2R GMEB1 GMEB2 GNA13 GOLGA3 GOLGA4 GOLGA6L10 GOLGA6L9 GP1BA GPATCH11 GPATCH2 GPATCH4 GPBP1L1 GPHB5 GPHRB GPR146 GPR150 GPR152 GPR3 GPR45 GPR75 GPX2 GRIN2A GRIN2C GSTA3 GSTA4 GSTM4 GTF2E1 GTF2H1 GTF3C4 GTPBP3 GTPBP6 GYPA GZMK H1-7 H2AJ H2BC26 H3-3B HACD2 HACD3 HCN2 HDAC2 HDGF HENMT1 HES2 HES6 HGFAC HHAT HIF3A HIVEP2 HLA-A HLCS HMG20B HMGA2 HMGB3 HMGCR HMGCS1 HMX3 HNRNPA1L2 HNRNPC HNRNPUL2 HORMAD1 HOXA4 HOXA9 HPS6 HRG HRH1 HSH2D HSPA5 HSPB6 HSPB9 HSPD1 HYAL4 ICAM4 ICMT IER5L IFNAR2 IFT172 IFT88 IGF1 IGFBPL1 IGSF3 IKZF2 IL17F IL17RE IL33 IL34 IL38 ING1 INO80D INTS1 IPO5 IQGAP1 IQGAP2 IQSEC3 IRF2BPL ISOC1 ITCH ITGB1BP1 ITSN2 JADE3 JAK3 JHY JMY KCNC3 KCND3 KCNG4 KCNH2 KCNH3 KCNK15 KCNK3 KCNN2 KCNQ2 KCP KCTD19 KCTD7 KDM8 KEL KHDC1 KIFC2 KIFC3 KLF1 KLF14 KLF15 KLRG2 KPNA5 KRABD5 KRT1 KRT39 KRT7 KRT73 KRT78 KRT8 KRT81 KRT85 KRTAP1-3 KRTAP10-10 KRTAP10-12 KRTAP10-3 KRTAP19-8 KRTAP2-4 KRTAP5-1 KRTAP5-10 LAMC3 LBR LCE1A LCE1C LCE1D LDB3 LDHAL6A LFNG LGALS3BP LHB LHX3 LILRB4 LIN9 LINGO4 LKAAEAR1 LMNA LONRF3 LPIN1 LRCH4 LRFN3 LRP3 LRP6 LRRC26 LRRC8B LRRC8D LRRN2 LSR LYAR LYL1 LYNX1 LYPLA2 LYSET LZTS2 MAB21L2 MAD1L1 MAFA MAG MAGOH MAML1 MAOA MAP3K10 MAP3K7CL MAP7D3 MAPKAP1 MAPKBP1 MARCHF8 MARK4 MDC1 MDK MEAF6 MED24 MED25 MEF2D METTL16 METTL25B METTL26 MEX3D MFSD2B MGAT4B MIGA2 MKI67 MMP15 MMP17 MMP19 MOCS3 MOGS MON1B MORC1 MORN1 MPP1 MRGBP MRPL19 MRPS27 MS4A18 MSL1 MT1E MT3 MTMR14 MTMR3 MTX2 MUC5AC MUC6 MUSK MVB12B MVK MXI1 MYCL MYG1 MYH14 MYL12B MYMK MYOG MYORG NAA30 NAGS NASP NAXE NDOR1 NDUFA10 NDUFAF2 NECAP1 NEDD4 NEK7 NEUROG3 NFASC NFKBIL1 NFX1 NIP7 NKAP NKAPL NKX2-3 NKX2-5 NOBOX NOC2L NOL6 NOL8 NOP53 NOS1 NOTCH1 NPB NPC1L1 NPIPB15 NPM2 NRIP1 NRSN2 NT5E NUCB2 NUDT10 NUP155 NUS1 NUTM2A OBI1 OBSCN ODF2 OGFR OMA1 OPA1 OR10P1 OR10W1 OR11A1 OR1J4 OR2AG1 OR2AG2 OR2H1 OR2W3 OR4F15 OR51F1 OR5H1 OR5L2 OR6M1 OR8B8 OR8D2 OSBP2 OSCAR OTOG OTUD6A OXT P3H3 PACRG PAFAH1B1 PAK4 PALM3 PANK2 PAQR8 PARP10 PASK PAX4 PAXIP1 PBLD PCCA PCDHB1 PCDHB13 PCDHGA2 PCDHGA7 PCED1A PCGF2 PCNX1 PCNX4 PCP4 PCSK1N PDE4D PDIA6 PDS5B PDXDC1 PEBP4 PERP PFKL PGBD2 PGF PHACTR4 PHAX PHC1 PHF14 PHF21B PHGDH PIEZO2 PITHD1 PJA1 PKMYT1 PLA2G4E PLA2G6 PLAA PLCH2 PLEKHG5 PLK3 PLRG1 PLVAP PNPLA2 POFUT4 POLR3GL POMGNT1 PORCN POU3F1 PPM1B PPM1D PPP1R13B PPP1R3G PQBP1 PRAC2 PRAF2 PRAP1 PRB1 PRB3 PRDM11 PRELID3A PRKAG2 PRKAG3 PRKCE PRKD3 PRKRIP1 PRPF40B PRPF6 PRR15 PRRG3 PRRT1 PRSS3 PSD PSMF1 PSORS1C2 PTGDS PTMA PTPN11 PVR PWP2 PYM1 QRFP RAB2B RAB9A RAC3 RANBP1 RARA RARG RASSF2 RBM12 RBM20 RBM38 RBM6 RBMS2 RECQL4 REDIC1 RERG REX1BD REXO1 REXO4 RGS16 RGS2 RHBDL1 RHOB RIOK2 RIPOR1 RIT1 RLBP1 RLF RNASET2 RNF208 RNF32 RPL13A RPL3 RPL36AL RPL4 RPL6 RPS19BP1 RPS25 RPS27 RPS9 RPSA RRAS2 RRH RRN3 RSPH9 RTBDN RTN3 RTRAF S1PR1 SAAL1 SAMD3 SAMHD1 SAT2 SBK2 SCAMP4 SCARF2 SCD SCGB1A1 SCGB2B2 SCUBE1 SDAD1 SEC11A SEC11C SEC22B SEC23IP SEC61A1 SELENBP1 SEMA6B SENP2 SERPINH1 SESN3 SETD5 SEZ6 SFRP2 SFTPA1 SFTPA2 SFXN4 SFXN5 SH2D1A SHFL SHISA5 SHISA7 SHISA8 SIAH2 SIGLEC14 SINHCAF SIRAL2 SIRT5 SKAP1 SLC16A9 SLC17A4 SLC17A7 SLC1A5 SLC22A10 SLC22A23 SLC25A28 SLC25A33 SLC25A37 SLC25A47 SLC26A2 SLC34A3 SLC35D2 SLC35H1 SLC38A10 SLC38A7 SLC39A9 SLC48A1 SLC6A19 SLC6A9 SLC8A1 SLC9A6 SMAD5 SMARCC1 SMCO2 SMCO3 SMIM24 SMOC1 SMOX SMS SNED1 SNRK SNRNP25 SNX14 SOCS1 SP8 SPAG8 SPDYC SPDYE2 SPHK1 SPINK7 SPMAP2 SPRR1A SPRR2D SPRY3 SPSB4 SPTBN2 SRRD SRRM2 SRRM3 SRSF10 SRSF6 SSBP3 SSR1 SSX2 SSX3 ST6GALNAC4 ST7L STARD3NL STMN1 STPG3 STT3A SUCLG2 SUFU SUMO1 SUPT3H SUZ12 SVBP SYCP1 SYMPK SYNCRIP SYNE3 SYNE4 SYNGR4 SYNPO SYT2 TACC3 TACO1 TAF1 TANGO2 TBC1D17 TBCCD1 TBL3 TCAP TCOF1 TCP11L2 TDRD1 TEAD1 TEAD3 TES TET1 TEX13B TFAM TFDP2 TFE3 TGFB1I1 TGIF1 TH THADA THG1L THOC2 TIGIT TLE1 TLE6 TLR5 TLX2 TMC5 TMCC2 TMED10 TMEM108 TMEM121 TMEM151B TMEM170A TMEM171 TMEM234 TMEM53 TMEM63B TMEM82 TMEM86B TMEM87B TMPRSS2 TMTC1 TNK1 TNP2 TNRC6C TNS1 TNXB TONSL TOP2B TOR1AIP1 TOR2A TOR3A TP53TG3 TPD52 TPGS2 TPP1 TRAM1 TRARG1 TRIM13 TRIM41 TRIM46 TRIM69 TRIP10 TRMO TRMT6 TROAP TSACC TSLIG1 TSLIG2 TSPO2 TTC22 TTPAL TUBA3C TUBA3D TUBB TULP3 TXN2 TXNL1 UBL4B UBQLN1 UBXN8 UCP2 UNCX UPF2 UPK3A URI1 USP17L2 UTF1 VAMP2 VASH1 VCY VEZT VILL VPS36 VPS9D1 VWA1 VWA2 VWA7 WASF1 WASHC2C WDR18 WDR44 WDR53 WDR55 WDR83 WDR97 WDTC1 WFDC3 WNT10A WRN WWOX XPOT YBX3 YES1 YTHDF1 YTHDF3 ZBTB3 ZBTB32 ZC3H13 ZC3HAV1L ZCCHC7 ZDHHC5 ZFP92 ZHX2 ZHX3 ZMYND11 ZNF138 ZNF189 ZNF2 ZNF460 ZNF567 ZNF639 ZNF687 ZNF692 ZNF747 ZNF761 ZNF770 ZNF771 ZNF808 ZNF814 ZNF843 ZSCAN30

Column: 1750-1172-8-77.nxml--Family_DR
Caption: Genes exhibiting altered patterns of expression in each family are enlisted in Table **2**  Microarray resultsType I Interferon signaling pathway and /or Response to virusp value:7.3 × 10-7 FDR: 1.2 × 10-4HERC5OAS3IFI441F1141.MXI1F16IFIT3IFIT2OASLUSP18OAS2XAF1RSAD2IFIT1IFIT35Endoplasmic reticulum unfolded protein responsepvalue :3.8 × 10-2FDR: 4 × 10-2DERL3Nucleic acid binding and/or Response to viruspvalue: 2.0 × 10-4FDR1.5 × 10-2DHX58ZBP1EIF2AK2PARP12OtherLAMP3SPATS2TUSP4IPROM2DNHD1L0C64494IFIT5LY6EINPP5FTTC21AFGD2Family QBiological processKLF15ATXN7UTF1ALX4MAFARARATead1NEUROG3DYRK1BEIE5AL1Transcription activator activitypvalue : 5.7 × 10-4FDR: 7.1 × 10-2GLI2TFE3EVXIFOXC1HRH1AKT1CTRC1CARD11CD80IL17FRARGTGTBI111FOXA2BHLHE23Structural molecule activitypvalue: n.s.FDR: n.s.AGRNCLDN19KRT8COL5A1KRTAP1KRT7EMILIN1COL27A1MUC6KRT1KRT73MUC3BCOL11A2EVPLKRT81CHADLAMC3
Genes (60): AGRN AKT1 ALX4 ATXN7 BHLHE23 CARD11 CD80 CHAD CLDN19 COL11A2 COL27A1 COL5A1 DERL3 DHX58 DNHD1 DYRK1B EIF2AK2 EMILIN1 EVPL FGD2 FOXA2 FOXC1 GLI2 HERC5 HRH1 IFI44 IFIT1 IFIT2 IFIT3 IFIT5 IL17F INPP5F KLF15 KRT1 KRT7 KRT73 KRT8 KRT81 LAMC3 LAMP3 LY6E MAFA MUC3B MUC6 MXI1 NEUROG3 OAS2 OAS3 OASL PARP12 PROM2 RARA RARG RSAD2 TFE3 TTC21A USP18 UTF1 XAF1 ZBP1

Column: 1750-1172-8-77.pdf-2-Unnamed_0
Genes (24): CMPK2 DERL3 DHX58 DNHD1 EIF2AK2 HERC5 HSP90AB1 IFI44 IFIT1 IFIT2 IFIT3 IFIT5 ISG15 LAMP3 MXI1 OAS2 OAS3 OASL PARP12 PROM2 RSAD2 USP18 XAF1 ZBP1

Column: 1750-1172-8-77.pdf-3-LY6E
Genes (29): AGRN AKT1 ALX4 ATXN7 BHLHE23 CARD11 CD80 CLDN19 COL5A1 DYRK1B FGD2 FOXA2 FOXC1 GLI2 HRH1 IL17F INPP5F KLF15 KRT8 MAFA MYOG NEUROG3 RARA RARG SMAD5 SPTBN2 TFE3 TTC21A UTF1

Column: 1750-1172-8-77.pdf-4-EMILIN1
Genes (10): CHAD COL11A2 COL27A1 EVPL KRT1 KRT73 KRT81 LAMC3 MUC3B MUC6
